Gene lists read by software from the paper's tables and supplementary files (Rummagene). Names were converted to human gene symbols, whatever the organism studied; row order is not kept.

Genes (13): RB1, PTEN, BRCA1, MYC, BRCA2, AKT1, AR, CDK12, ATM, CTNNB1, TP53, FOXA1, APC
Column: ijms-23-14257.nxml--Somatic_mutations

Paper: PMC9696501
